Paper: PMC11557886
Source: Rummagene, which extracts columns of genes from supplementary tables. Genes are given as human symbols even where the study used another organism, and not in the table's order.

Column: 41467_2024_53568_MOESM6_ESM.xlsx-Data_for_figure_2-gene_symbol
Genes (377): FTO, KCNH2, VIL1, FIBCD1, PRDX5, SNX4, CDC25C, EBF1, CDK5RAP3, EHMT1, TAOK2, CADM2, CDKAL1, TTC12, ZSCAN31, GALNT16, FAM216A, SETBP1, SLC14A2, CADPS, BCL11B, DIDO1, TNKS, ZBTB7B, OPCML, RSU1, BDNF, TRPS1, GPR139, BTBD9, BRINP3, TAL1, TPD52L2, PDZRN4, FSTL5, CCDC85A, KSR2, MAP2K1, GSK3B, PIK3C2G, SSBP2, UNCX, MYH15, RAC1, RGS17, NIM1K, PRSS8, NEK6, JAZF1, SLC25A37, KCNJ6, IPO9, CAST, NTNG1, CEP164, NUP88, POM121C, SOX5, PCDH9, LEPR, SLIT3, SSH2, MLLT10, BMAL1, CROCC, ZMIZ2, YEATS2, UBASH3B, TNRC6B, ADGRL2, JADE2, MAST2, NBEAL1, RAB27B, MAP2K5, PARD3B, NFIL3, ANKS1B, FBXL18, PDS5B, POC1B, GRP, FOXO3, SMG6, HEG1, ADCY5, DOCK3, STK24, LDB2, RPS6KA5, KLF3, PDE1C, MACF1, ZNF664-RFLNA, GIPR, RASA2, ARAP1, ARHGAP15, MST1R, EEF1A2, DPY19L1, DGKI, GNL2, NECTIN2, ADCY9, FRRS1L, CWC27, WDR20, ZBTB7A, RBFOX1, SHTN1, C12orf42, KRT37, HMG20A, RARB, SP4, ZC3H4, JHY, RCN1, TEX10, GRID1, HSD17B12, ARHGAP19, DNAH10, ZNF821, LMX1B, AMBRA1, PTPRN, PEPD, GALK1, PANK4, CCSER1, RTN4RL1, MCTP1, ADK, MRPS26, UBXN7, MAP3K3, ANKRD6, OTUD7A, ILRUN, HOXA13, CADM1, NUDT21, GLRA1, RANBP17, TUFM, DEFB136, AUTS2, RSRC1, NRXN1, AP3B1, NRXN3, TM6SF2, KDM1A, PCDH7, NKAIN2, BPTF, GBE1, GFPT1, AKAP6, TENM2, LINGO2, ZNF536, PRPH2, ANAPC10, RELN, HOXB5, NPC1, VEGFA, MSI2, EIF4G1, GOLGA2, RMDN1, NTAN1, CACNA1D, POU3F3, SLC10A7, ZFHX3, FBXL17, RABGAP1L, YWHAZ, TRIM8, CRTAC1, TOX3, TRIM66, ELOVL3, C1orf56, NBEA, C2, EPHB1, CCDC171, PINX1, USP3, ZBTB7C, DDC, ADARB1, SLC22A3, ZSWIM6, CDC25A, TREM2, VRK1, PRORP, ZC3HAV1, TRIP11, GGNBP2, A3GALT2, RALYL, GLP2R, CDH13, TNRC6C, TSC2, VIT, BTRC, SKAP1, SMCO4, PDE4D, SGCZ, CPSF6, CDH22, NUP160, LRRC1, PKHD1, RBBP6, XKR6, AKT3, EIF2S2, FHIT, TNRC6A, PTPRD, TRAF3, L3MBTL3, SLCO3A1, POU6F2, SLIT2, POU2F2, ULK4, PLEKHG4, CWH43, PDILT, OLA1, UBE2W, CSMD2, AGBL4, AXIN1, BACE2, EXT1, ERC2, DPH6, PIGK, RBM6, NADK, SALL3, P2RX4, SETD5, CCK, SSR2, TRIP12, ARHGAP28, ISCA1, NCR3LG1, ZDHHC21, POU6F1, KCNQ5, PAGR1, PTK2B, KDM4C, VPS13C, BAIAP2, GAB2, WNK1, BBX, MAGI2, NUDCD3, GRM8, MACROD2, PRMT7, LRP1B, SLC9B2, VSX1, DIAPH1, ZNF101, CRTC1, RORA, NCOR1, NLRC3, TCF7L2, MC4R, TUSC3, BANK1, LOXL4, S100PBP, TFAP2B, SDCCAG8, MAML3, CELF1, LTO1, UBE2R2, RPTOR, PSD4, ASXL3, DYNC1I2, F13B, REEP3, ANKRD26, CNNM2, ELP3, BNC2, SPATA18, ASIC2, CSMD1, DHX36, PGPEP1, PATJ, PCSK1, MAP4, SYT16, HYOU1, SLC41A1, PCGF5, KMT2A, CADPS2, RTN4, PTPN11, COG4, POU2F1, KCTD15, EVI5, PAFAH1B2, SH3RF3, KCND3, PTPN7, GRIN3A, NTM, IGF2BP1, MAP4K4, GPR61, PPP1CB, FASN, TEX29, LINGO1, ROBO2, DPYD, PHACTR1, ANKRD28, CEP120, MSL2, CNTNAP2, HIVEP1, FKBP5, CPNE4, MLIP, ZCCHC7, HMGB1, MAD1L1, MARK3, SLC39A8, PPP3CA, HCRTR2, POC5, ITIH1, SLC2A2, LMO7, DNASE2, MAST4, MAST3, PRKN, SPHKAP, PLAGL2, BRWD1, SKAP2, PRKG1, MTOR, ABCG2, HS6ST3, MALRD1, PPARG
